Paper: PMC6690735
Source: Rummagene, which extracts columns of genes from supplementary tables. Genes are given as human symbols even where the study used another organism, and not in the table's order.

Column: main.nxml--Gene_symbol
Caption: 1, after 24-h treatment with caffeine (Table 2), and after 24-h treatment with EGCG (**Table 3**)  All proteins identified in EGCG-exposed EA.hy926 endothelial cellsN3YWHABYWHAEYWHAQYWHAZPSMC3PSMC4PSMC2PSMD12RPS11RPS12RPS13RPS14RPS15RPS16RPS18RPS19RPS2RPS20RPS24RPS25RPS3FAURPS3ARPS5RPS7RPS8RPSAHSPD1RPLP0P6RPLP1RPLP2RPL10RPL12RPL15RPL18RPL19RPL23RPL27RPL27ARPL29RPL30RPL36RPL38RPL4RPL6RPL7RPL7AHSPA5ANP32AACTA2AHSA1SLC25A5ARF1ACTN1ACTN4ENO1ANXA1ANXA2ANXA5ATP5F1AATP5F1BDHX9DDX3XBANF1BZW1ACTBL2ENO3CANXCAPNS1CALRCTSDCAV1CD59CNTRLCLIC1CLIC4CLTCCOPG1CFL2CPNE1CREBBPCSRP1DYNC1H1CKAP4DOCK10DHRS12DDB1APEX1EHD1EEF1A1EEF1DEEF1GEEF2TUFMHSP90B1ECHS1EIF4A1EIF3EEIF3HEIF4BEIF5ACSE1LEZRSSRP1CAPZA1CAPZBFSCN1FBXL19FLNAFLNBALDOAALDOCLGALS1GPIPRKCSHGSTP1GAPDHGK2RANHSPA6HSPA8HSPB1HSP90AA1HSP90AB1HBA1HNRNPA1HNRNPA3HNRNPDHNRNPH1HNRNPH3HNRNPKHNRNPMSYNCRIPHNRNPRHNRNPUHNRNPA2B1HNRNPCH1F0HIST1H1DHIST1H1EHIST1H1BHIST1H2ABHIST1H2ADHIST1H2BBHIST1H2BCHIST1H2BMHIST3H3HIST1H4AKPNB1IPO9IMPDH2ILF3KLHL35KRT18KRT77KRT7KRT8LAMB1LDHALDHBKDM2BMIFMCTS1MSNMYL6MYH9MARCKSNACAAHNAKNONONASPNCLNPM1NME1NAP1L1OLA1PTMSPPIAPPIBPRDX1PRDX6PGK1PGAM1SERPINB2PLS3PLECPCBP2CAVIN1PTBP1ARL6IP5LMNADDX17DDX5PFN1PHBPHB2PCNAPA2G4PSME2PDIA3PDIA4PDIA6S100A10S100A11S100A6SEC61BTGM2PTMAMOSPDHBPKMGDI2RAC1RAB10RAB1BRAB7ARACK1ARHGDIARRBP1FUSPPP1CCSERPINH1SRP14SNRPD1HSPA9SULT1A3SURF4TCP1CCT4CCT7CCT3CCT8CCT6ATXNDC5TJP1TALDO1TCEAL3BTF3TAGLN2VCPTKTTPI1TMOD3TPM1TPM4TUBA1BTUBBTUBB4BTUBB6COQ6UCHL1RPS27AUBA1KIAA1024VIMVCLVDAC1XRCC6ZYX
Genes (257): CALR, UBA1, HSPD1, S100A10, LAMB1, RPSA, NME1, DDX17, RPL12, PSMC3, MCTS1, SULT1A3, CCT8, DDX5, PSME2, CANX, LGALS1, HNRNPK, LDHB, TJP1, RPL7A, GK2, CPNE1, HNRNPH3, CCT4, HNRNPR, HNRNPU, KPNB1, PLS3, PPIB, RPS3A, TUBB4B, RPL29, HSPB1, HSP90AB1, PPIA, EIF4A1, S100A6, IPO9, HNRNPA2B1, H3-4, CCT7, ALDOA, CSE1L, OLA1, AHNAK, ACTA2, ZYX, FLNB, NPM1, TUBB6, FUS, EHD1, GPI, HNRNPA3, YWHAB, GSTP1, ANXA2, HSPA5, RPL23, SERPINH1, RAB7A, KRT8, DHX9, KDM2B, CD59, UCHL1, CREBBP, RAC1, PLEC, NACA, ANXA1, EEF1A1, PTMS, MSN, PDIA4, RPL18, VCP, ACTBL2, FAU, CAPZA1, YWHAZ, HNRNPM, RPS15, CLIC1, CKAP4, TXNDC5, XRCC6, KRT18, KRT7, PPP1CC, EEF2, RPL27A, RAB10, PRKCSH, EIF4B, RPL15, HNRNPH1, RPLP1, RPL4, H2BC14, TCEAL3, EEF1G, ARHGDIA, CCT6A, PGK1, RPS12, YWHAQ, BZW1, MOS, HSPA9, RPL19, BTF3, ILF3, VIM, PRDX1, VCL, YWHAE, TUBB, TAGLN2, H2AC4, RPS8, CSRP1, PCBP2, ATP5F1B, KLHL35, EIF5A, EEF1D, KRT77, ACTN1, RPL27, NUCLEOLIN, SURF4, TKT, MYL6, H1-3, DYNC1H1, S100A11, HSPA8, CCT3, EIF3H, RPS18, SEC61B, RAN, TPM4, MINAR1, FBXL19, RPL10, SRP14, RPS14, TCP1, PSMC2, TMOD3, COPG1, MYH9, ENO1, CAPNS1, SYNCRIP, ACTN4, NONO, RPS2, PTBP1, PTMA, GAPDH, ARL6IP5, SNRPD1, PSMD12, H1-0, ANP32A, ATP5F1A, CFL2, IMPDH2, ALDOC, RRBP1, HNRNPA1, PHB2, SSRP1, RPS7, RPL30, DOCK10, TPI1, TPM1, RPS25, DDB1, RPS16, HSP90B1, CAPZB, PA2G4, CLTC, H2BC3, AHSA1, TUBA1B, PHB1, PKM, CNTRL, HBA1, PDHB, RPL6, RPS3, COQ6, H4C1, RPL36, RPS20, HNRNPC, RPS13, RPS19, PDIA6, FSCN1, PSMC4, RPS24, NASP, ARF1, ENO3, PDIA3, HSP90AA1, PRDX6, SLC25A5, RPL7, RPS11, FLNA, RACK1, LMNA, TALDO1, RPL38, TUFM, RAB1B, DDX3X, HNRNPD, ANXA5, RPLP2, VDAC1, SERPINB2, HSPA6, MARCKS, CTSD, APEX1, H1-4, CLIC4, CAV1, RPS5, LDHA, PGAM1, H1-5, PCNA, DHRS12, NAP1L1, EZR, MIF, RPS27A, CAVIN1, TGM2, BANF1, GDI2, H2AC7, PFN1, ECHS1, EIF3E
